Source: Rummagene, which extracts columns of genes from supplementary tables. Genes are given as human symbols even where the study used another organism, and not in the table's order.

Genes (11): BRAF DDR2 ERBB2 HRAS KEAP1 KRAS NFE2L2 NRAS PIK3CA PTEN RHOA
Column: main.nxml--Other_Mutated_Genes
Caption: mutations; 6 tumors showed mutations in PTEN (2×), KRAS, KEAP1 (2×), and PIK3CA (compare **Table 3**)  Data of Parallel Sequencing of Our Patient Cohort (n = 39)No other mutated genesBRAFKRASNRASHRASKEAP1PIK3CAPTENDDR2ERBB2NFE2L2RHOA

Genes (54): ADIPOR2 B4GALNT3 CCDC77 CCSER1 CDKN2A CDKN2B DMRTA1 DYNC2I1 ELAVL2 ERC1 ESYT2 FBXL14 FOCAD HACD4 IFNA1 IFNA10 IFNA13 IFNA14 IFNA16 IFNA17 IFNA2 IFNA21 IFNA4 IFNA5 IFNA6 IFNA7 IFNA8 IFNB1 IFNE IFNW1 IKZF3 IQSEC3 IZUMO3 KDM5A KLHL9 MLLT3 MTAP NCAPG2 NINJ2 PDE4D PTPRB PTPRN2 PTPRR RAD52 RUNX1 SLC24A2 SLC6A12 SLC6A13 TUSC1 VIPR2 WNK1 WNT5B WWOX ZPBP2
Column: mmc1.xlsx-TP53_negative-Symbol
Caption: as single-gene deletions in the loci of 4q22.1, 16q23.1, 20p12.1, and 21q22.12 (Figure 1; **Supplementary Table 1**)  Supplementary Table 1Genomic Alterations in the TP53 WT Group According to TCGA

Genes (1338): AACS AASS ABCB8 ABCB9 ABCC2 ABCF2 ABLIM1 ABRAXAS2 ABTB3 ACACB ACAD10 ACAD8 ACADS ACADSB ACSL5 ACSM6 ACSS3 ACTA2 ACTR1A ACTR3B ACTR3C ACTR6 ADA2 ADAM12 ADAM8 ADAMTS17 ADCK2 ADD3 ADGRA1 ADGRD1 ADGRE1 ADIRF ADRA2A ADRB1 AFAP1L2 AFM AFP AGAP3 AGBL3 AGK AHCYL2 AKR1B1 AKR1B10 AKR1B15 AKR1D1 ALB ALDH18A1 ALDH1A3 ALDH1L2 ALDH2 ALKBH2 ALX1 AMDHD1 AMPD1 ANAPC5 ANAPC7 ANHX ANKLE2 ANKRD1 ANKRD13A ANKRD17 ANKRD2 ANKRD22 ANKS1B ANO4 ANO9 AOC1 AP2A2 AP4B1 APAF1 APPL2 ARF5 ARHGAP19 ARHGEF35 ARHGEF5 ARID1A ARL1 ARL13B ARL3 ARL6IP4 ARMH3 ARMS2 ARPC3 AS3MT ASB10 ASB15 ASB7 ASCC3 ASCL1 ASCL2 ASCL4 ASIC3 ATAD1 ATE1 ATG9B ATP2A2 ATP2B1 ATP5MK ATP6V0A2 ATP6V0A4 ATP6V0E2 ATP6V1F ATRNL1 ATXN2 ATXN7L3B AVPI1 B3GAT1 B3GNT4 B4GALNT4 BAG3 BAGE BAGE3 BAGE4 BBIP1 BBS10 BCAS2 BCAT1 BCCIP BCL2L15 BCL7A BET1L BICDL1 BLK BLNK BLOC1S2 BLTP3B BMP8A BMP8B BMPR1A BNIP3 BORCS7 BPGM BRAF BRAP BRI3BP BRSK2 BTAF1 BTBD16 BTG1 BTRC BUB3 C10orf120 C10orf143 C10orf62 C10orf88 C10orf90 C10orf95 C11orf21 C12orf42 C12orf43 C12orf75 C12orf76 C21orf140 C7orf33 CABP1 CACNA2D3 CACUL1 CADPS2 CALCR CALD1 CALHM1 CALHM2 CALHM3 CALU CALY CAMKK2 CAP1 CAPS2 CARS1 CASP2 CASP7 CASQ2 CAT CATSPER4 CBS CC2D2B CCDC136 CCDC172 CCDC186 CCDC38 CCDC59 CCDC60 CCDC62 CCDC63 CCDC92 CCER1 CCNC CCNE1 CCNJ CCSER1 CCSER2 CCT8L2 CD151 CD164L2 CD52 CD81 CDHR1 CDHR5 CDK17 CDK2AP1 CDK5 CDK6 CDKN1C CDKN2A CECR2 CEND1 CEP290 CEP41 CEP55 CEP83 CEP85 CERS3 CFAP251 CFAP43 CFAP46 CFAP54 CFAP58 CFAP73 CH25H CHCHD3 CHFR CHID1 CHMP1B CHPF2 CHPT1 CHRM2 CHST11 CHST15 CHUK CIMAP1A CIT CITED4 CKAP4 CLCN1 CLEC2L CLEC5A CLIP1 CLPTM1L CLRN3 CMKLR1 CNKSR1 CNNM1 CNNM2 CNOT4 CNPY1 CNTNAP2 COL17A1 COL9A2 COPG2 COQ3 COQ5 CORO1C COX15 COX6A1 CPA1 CPA2 CPA4 CPA5 CPEB3 CPED1 CPN1 CPXM2 CRACR2B CRADD CREB3L2 CRTAC1 CRY1 CRYAA CRYBG2 CRYGN CSDE1 CSMD1 CSRP2 CTAGE15 CTAGE4 CTAGE6 CTAGE8 CTBP2 CTPS1 CTSB CTSD CUEDC2 CUL1 CUTC CUX2 CUZD1 CWF19L1 CYP17A1 CYP26A1 CYP26C1 CYP2C18 CYP2C19 CYP2C8 CYP2C9 CYP2E1 CYREN DAO DCLRE1A DCLRE1B DCN DDX51 DDX54 DDX55 DEAF1 DEFB130A DEFB134 DEFB135 DEFB136 DENND10 DENND11 DENND2A DENND2C DENR DEPDC4 DGKI DHDDS DHX32 DHX37 DIABLO DMBT1 DNAH10 DNAI7 DNAJB6 DNMBP DNTT DOCK1 DPCD DPP6 DPYSL4 DRAM1 DRC10 DRC11L DRD4 DTX1 DUSP5 DUSP6 DUSP8 DUX4 DYNC2I1 DYNLL1 E2F7 EBF3 ECHS1 EDN2 EDRF1 EEA1 EEF1AKMT2 EGFR EHF EID3 EIF2B1 EIF3A ELF5 ELK3 ELOVL3 EMX2 EN2 ENO4 ENTPD1 ENTPD7 EP400 EPHA1 EPHA7 EPHB6 EPS8L2 EPYC ERBB2 ERLIN1 ERP29 ESYT2 ETFRF1 EXO5 EXOC4 EXOC6 EXOSC1 EXTL1 EZH2 FAABTP FAM110D FAM131B FAM133B FAM180A FAM204A FAM216A FAM222A FAM24A FAM24B FAM25A FAM3C FAM53B FAM86B1 FAM86B2 FANK1 FAS FASTK FAXC FBRSL1 FBXL15 FBXL4 FBXO21 FBXW4 FBXW7 FBXW8 FCN3 FDFT1 FEZF1 FFAR4 FGD6 FGF3 FGF8 FGFBP3 FGFR2 FHIP2A FHIT FHL5 FICD FLNC FMC1 FMC1-LUC7L2 FOXC1 FOXI2 FOXN4 FOXO6 FRA10AC1 FRAT1 FRAT2 FRG2B FSCN3 FUOM FUT9 FZD10 GAB4 GALNT11 GALNT4 GALNT9 GALNTL5 GARIN1A GARIN1B GARIN6 GAS2L3 GATA4 GATC GATD1 GATD3 GBF1 GBX1 GCC1 GCN1 GFRA1 GHITM GIMAP1 GIMAP1-GIMAP5 GIMAP2 GIMAP4 GIMAP5 GIMAP6 GIMAP7 GIMAP8 GIT2 GLB1L2 GLB1L3 GLIPR1 GLIPR1L1 GLIPR1L2 GLRX3 GLT1D1 GLT8D2 GLTP GLUD1 GMDS GNAL GNPTAB GOLGA3 GOLGA7B GOT1 GPAM GPATCH3 GPN2 GPN3 GPR15LG GPR160 GPR26 GPR3 GPR37 GPR63 GRB7 GRID1 GRIK2 GRK5 GRM8 GSTK1 GSTO1 GSTO2 GTF2H3 HABP2 HACE1 HAL HCAR1 HCAR2 HCAR3 HCFC2 HDHD5 HECTD2 HECTD4 HELLS HEPACAM2 HEYL HHEX HIF1AN HILPDA HIP1R HIPK1 HIPK2 HIVEP3 HMGN2 HMX2 HMX3 HNF1A HOGA1 HPCAL4 HPD HPS1 HPS6 HPSE2 HRAS HRH4 HRK HSP90B1 HSPA12A HSPB8 HTR5A HTR7 HTRA1 HVCN1 HYAL4 ICOSLG IDE IFIT1 IFIT1B IFIT2 IFIT3 IFIT5 IFITM1 IFITM10 IFITM2 IFITM3 IFITM5 IFT56 IFT81 IGF1 IGF1R IGF2 IGSF9B IKBIP IKZF5 IL17RA IL31 IMMP2L IMPACT IMPDH1 INA ING3 INPP5A INPP5F INS INS-IGF2 INSIG1 INSR INSYN2A IQUB IRAG2 IRF5 IRF7 ISCU ITPRIP JAKMIP3 JAM3 KAZALD1 KCNC2 KCND2 KCNH2 KCNIP2 KCNK18 KCNQ1 KCNQ4 KCP KCTD10 KDF1 KDM2B KDM7A KEL KERA KIAA1549 KIF11 KIF20B KIF26B KITLG KLF14 KLHDC10 KLHL32 KLLN KLRG2 KMT2C KMT5A KNDC1 KNTC1 KRABD3 KRAS KRR1 KRTAP5-1 KRTAP5-2 KRTAP5-3 KRTAP5-4 KRTAP5-5 KRTAP5-6 KSR2 LBX1 LCOR LDB1 LDB3 LEP LGI1 LGR5 LHPP LHX5 LIN28A LIN28B LIN7A LINS1 LIPA LIPF LIPI LIPJ LIPK LIPM LIPN LMBR1 LMNTD1 LMNTD2 LMOD2 LOC102723475 LOC102724428 LOC102724594 LOC102724652 LOC728743 LOXL4 LPAR6 LRCOL1 LRGUK LRIG2 LRIT1 LRIT2 LRRC27 LRRC28 LRRC31 LRRC4 LRRC43 LRRC56 LRRC61 LRRIQ1 LRRIQ4 LRRK1 LRRN3 LRTM1 LSP1 LTA4H LUC7L2 LUM LYSMD4 LZTS2 MACF1 MAGI3 MANEA MAP1LC3B2 MAP3K6 MAPKAPK5 MARCHF5 MARVELD1 MBD3L2 MBD3L3 MBD3L4 MBD3L5 MCHR2 MCMBP MED13L MEF2A MEST METAP2 METTL25 METTL2B MFSD2A MGAM MGAM2 MGAT4C MGMT MIEN1 MINPP1 MKI67 MKLN1 MKRN1 MLEC MLXIP MMAB MMP17 MMP21 MMRN2 MMS19 MMS22L MNX1 MOB2 MORN3 MORN4 MPHOSPH8 MPHOSPH9 MPPE1 MRPL23 MRPL42 MRPL43 MRPS33 MSI1 MTERF2 MTG1 MTRFR MUC2 MUC5AC MUC5B MUC6 MVK MXI1 MYBPC1 MYCL MYF5 MYF6 MYL2 MYO1H MYOF NAA25 NANOS1 NAP1L1 NAP1L4 NAV3 NCAPD3 NCAPG2 NCOR2 NDUFA12 NDUFA5 NDUFAF4 NDUFB2 NDUFB8 NEDD1 NEIL2 NEURL1 NFKB2 NFYB NFYC NGF NHLRC2 NKX1-2 NKX2-3 NKX6-2 NLRP6 NOBOX NOC3L NOC4L NOLC1 NOM1 NOPCHAP1 NOS1 NOS3 NPM3 NPS NR0B2 NR1H4 NR2C1 NRAP NRAS NRF1 NRG3 NSMCE4A NT5C1A NT5C2 NT5DC3 NTM NTN4 NTS NUAK1 NUB1 NUDC NUDT4 NUP205 NUP37 NUTM2A NUTM2D OAS1 OAS2 OAS3 OASL OAT OGA OGFOD2 OLFML3 OPALIN OPCML OPN1SW OPN4 OR11H1 OR2A1 OR2A12 OR2A14 OR2A2 OR2A25 OR2A5 OR2A7 OR2F1 OR2F2 OR6B1 OR6V1 OR9A2 OR9A4 ORAI1 OSBPL1A OSBPL5 OSBPL8 OTOGL OXCT2 P2RX2 P2RX4 P2RX7 PABPC4 PAH PANK1 PANO1 PAOX PAPSS2 PARD3 PARP12 PARPBP PAWR PAX2 PAX4 PAXIP1 PCGF5 PCGF6 PDCD11 PDCD4 PDE4D PDE6C PDIA4 PDIK1L PDLIM1 PDZD7 PDZD8 PEBP1 PGAM1 PGAM5 PGAP3 PGGHG PGPEP1L PHC3 PHETA1 PHLDA1 PHLDA2 PHRF1 PHTF1 PI4K2A PIDD1 PIEZO2 PIGV PIK3AP1 PIP PITPNM2 PITX3 PIWIL1 PKD2L1 PKP3 PLA2G1B PLBD2 PLCE1 PLEKHA1 PLEKHG7 PLEKHS1 PLPP4 PLXNA4 PLXNC1 PMCH PNISR PNLIP PNLIPRP1 PNLIPRP2 PNLIPRP3 PNPLA2 POC1B POC1B-GALNT4 PODXL POLE POLL POLR2L POLR3B POP5 POT1 POTED POTEH POU3F2 PPFIA2 PPIE PPP1CC PPP1R12A PPP1R3C PPP2R2D PPRC1 PPT1 PPTC7 PRAP1 PRDM13 PRDM4 PRDX3 PRKAB1 PRKAG2 PRKCI PRKN PRLHR PROS1 PRRT4 PRSS1 PRSS2 PRSS37 PRSS58 PSD PSMD13 PSMD9 PSPC1 PSTK PTDSS2 PTEN PTN PTPN11 PTPN22 PTPRE PTPRN2 PTPRQ PTPRR PTPRZ1 PUS1 PWP1 PWP2 PWWP2B PXMP2 PXN PYROXD2 R3HCC1L RAB11FIP2 RAB19 RAB21 RAB35 RAD9B RAN RARRES2 RASAL1 RASSF6 RASSF7 RASSF9 RB1 RBM19 RBM20 RBM28 RBM33 RBP4 REPIN1 RFC5 RFLNA RFX4 RGR RGS10 RHEB RHOF RIC8A RIC8B RILPL1 RILPL2 RIMBP2 RIMS3 RITA1 RLF RLIG1 RNF10 RNF133 RNF148 RNF32 RNF34 RNFT2 RNH1 RNLS RPEL1 RPH3A RPL21 RPL6 RPLP0 RPLP2 RPP30 RPS6KA1 RPSA2 RRP12 RSBN1 RSRC2 RUNX1 SAMD7 SAMD9 SAMD9L SART3 SBNO1 SCARB1 SCART1 SCD SCGB1C1 SCMH1 SCT SCYL2 SDS SDSL SEC23IP SEC31B SEC62 SELPLG SEMA4G SETD1B SFN SFR1 SFRP5 SFSWAP SFXN2 SFXN3 SFXN4 SH2B3 SH3BGRL3 SH3PXD2A SHH SHLD2 SHOC2 SHTN1 SIGIRR SIK1 SIKE1 SIM1 SIRT3 SIRT4 SLC13A1 SLC13A4 SLC15A4 SLC16A12 SLC17A8 SLC18A2 SLC25A22 SLC25A28 SLC25A3 SLC30A2 SLC35B4 SLC35G1 SLC35G4 SLC37A3 SLC39A11 SLC41A2 SLC4A2 SLC5A8 SLC67A1 SLC68A1 SLC6A15 SLC8B1 SLC9A1 SLF2 SLFNL1 SLIT1 SLK SMAD4 SMAP2 SMARCD3 SMC3 SMIM11 SMKR1 SMNDC1 SMO SNCG SND1 SNRNP35 SNRPF SOCS2 SOFU1 SORBS1 SORCS1 SORCS3 SPAM1 SPATA19 SPIC SPMIP5 SPPL3 SPRING1 SPRN SRRM4 SRSF9 SSBP1 SSH1 SSMEM1 STAB2 STAMBPL1 STK32C STMP1 STN1 STRA8 STRIP2 STX19 STX2 SUDS3 SUFU SVOP SVOPL SYCE1 SYCP1 SYCP3 SYNM SYT1 SYT6 SYT8 SYTL1 TACC2 TAF5 TALDO1 TAOK3 TAS2R16 TAS2R3 TAS2R38 TAS2R39 TAS2R4 TAS2R40 TAS2R41 TAS2R5 TAS2R60 TBC1D12 TBC1D15 TBX3 TBX5 TBXAS1 TCAF1 TCAF2 TCERG1L TCF7L2 TCHP TCP11L2 TCTN1 TCTN2 TCTN3 TDG TDRD1 TECTB TENT5B TERT TESC TEX36 TFCP2L1 TH THAP2 THYN1 TIAL1 TLL2 TLX1 TM9SF3 TMCC3 TMCO2 TMED2 TMEM116 TMEM119 TMEM120B TMEM121B TMEM132B TMEM132C TMEM132D TMEM139 TMEM140 TMEM176A TMEM176B TMEM178B TMEM209 TMEM213 TMEM222 TMEM229A TMEM233 TMEM263 TMEM80 TMPO TMTC2 TMTC3 TMUB1 TNKS2 TNNI2 TNNT3 TNPO3 TOLLIP TP63 TPCN1 TPH2 TPK1 TPTE TPTE2 TRAFD1 TRHDE TRIAP1 TRIM24 TRIM33 TRIM63 TRIM8 TRIT1 TRNP1 TRPM5 TRPV4 TRPV5 TRPV6 TRUB1 TSGA13 TSHB TSHZ3 TSPAN12 TSPAN19 TSPAN2 TSPAN32 TSPAN33 TSPAN4 TSPAN8 TSSC4 TSTD3P TTC23 TUBA3C TUBB8 TUBGCP2 TXNRD1 U2AF1 UBC UBE2H UBE2N UBE3B UBE3C UBN2 UBTD1 UBXN11 UFL1 ULK1 UNC119B UNG UQCC6 URI1 UROS USP17L2 USP17L7 USP30 USP44 USP45 UTF1 UTP20 VANGL1 VAX1 VEGFA VENTX VEZT VIPR2 VPS13D VPS26B VPS29 VPS33A VPS37B VPS50 VSIG10 VTI1A VWA2 WAPL WASF2 WASHC3 WASHC4 WASL WBP1L WDR11 WDR86 WDR91 WDTC1 WEE2 WNT16 WNT8B WSB2 WSCD2 WWOX XKR3 XPNPEP1 XRCC2 ZC3H11D ZC3HAV1 ZC3HAV1L ZC3HC1 ZCCHC8 ZDHHC16 ZDHHC17 ZDHHC18 ZDHHC6 ZFC3H1 ZFP69 ZFP69B ZFYVE27 ZMPSTE24 ZMYM5 ZMYND11 ZNF10 ZNF140 ZNF212 ZNF254 ZNF26 ZNF268 ZNF282 ZNF398 ZNF425 ZNF467 ZNF511 ZNF518A ZNF536 ZNF557 ZNF593 ZNF605 ZNF664 ZNF681 ZNF683 ZNF684 ZNF705D ZNF726 ZNF746 ZNF775 ZNF777 ZNF783 ZNF786 ZNF800 ZNF84 ZNF862 ZNF891 ZRANB1 ZYX
Column: mmc1.xlsx-TP53_positive-Symbol
Caption: as single-gene deletions in the loci of 4q22.1, 16q23.1, 20p12.1, and 21q22.12 (Figure 1; **Supplementary Table 1**)  Supplementary Table 1Genomic Alterations in the TP53 WT Group According to TCGA

Paper: PMC6187090
